Source: Rummagene, which extracts columns of genes from supplementary tables. Genes are given as human symbols even where the study used another organism, and not in the table's order.

Genes (921): PCDH17, UNC5B, PRRT2, TNFRSF21, SERPINC1, ANXA2, NID2, IL1R2, NAXE, EMILIN1, KRTAP6-1, BTD, FGFR2, QSOX1, CADM1, ANXA6, SIRPA, ELANE, CTSC, BPNT2, NRXN2, RAC2, GALNT13, GGT7, VSTM2A, AFM, FAM3A, B2M, LAMC1, PTPRN, PCDH7, NBL1, APLP2, GNS, SFRP4, KLK6, PYGL, FABP5, ENPP6, C16orf89, JUP, TSKU, CTSG, SPON2, VGF, ANG, CNTNAP2, CREG1, MRC1, CFD, EPDR1, MMRN2, LDHA, EPX, CDH8, S100A6, VCAM1, MYH9, ADAMTS3, NEGR1, CSF1, LDHB, IGSF8, NAGLU, NRN1, TREM2, LAIR2, CST3, PTPRS, C1QC, PEPD, LGALS3BP, TNXB, EFCAB14, PRDX2, FABP7, OAF, KPLCE, CPN2, PLXNB1, BSN, POMGNT1, LCAT, SLITRK1, MAN2B1, METRNL, LMAN2, ENO1, TIMD4, CTSS, NPTN, LYVE1, CFH, BCAN, CDC42, A1BG, PLXDC2, PLXDC1, KIAA0319, NRCAM, LAMB2, MAN1C1, TXN, C3, PVALB, IL6R, PIWIL3, LFNG, APOC3, PTPRD, C1QA, CDH5, LRP1, CRTAC1, ITGBL1, ACE, CHL1, NPEPPS, LOXL1, DCD, PEBP1, C4B, SMPD1, FSTL5, CLC, PNOC, COL6A3, LYZ, THBS3, SNCG, FRZB, IGLL5, HEXA, WDR1, PRG3, ADAMTS4, POSTN, NRXN1, SORT1, SERPINA4, LTBP4, C7, SPOCK2, ANXA5, ADGRL1, CACHD1, GM2A, TIMP2, HK3, LRG1, C1QTNF3, LSAMP, LGALS3, MYOC, CLEC11A, PROS1, ADAM9, FBLN5, CANT1, SGCE, CADM4, PDIA3, MASP1, FGFR1, ADAM22, LY6H, KNG1, ATP5F1B, CDH11, YWHAB, PREP, GFRA2, GDI1, SIL1, AGA, HS6ST3, SERPINB1, KCTD12, MRC2, NCAM2, C1QB, ICOSLG, CGREF1, LMNB1, PLTP, NPTX2, QPCT, PCSK1, SH3BGRL3, GFRA3, CARD9, USP13, NLGN2, VTN, CDH1, PGAM1, TNFRSF12A, ICAM1, ADA2, ACTR3, MFAP4, PRNP, ATOX1, PLD3, SLC6A1, XYLT1, DNASE2, CALB1, FETUB, SCN3B, LCP1, PDYN, PROC, NTRK2, SERPINF2, ACTR2, MANBA, POMC, MCAM, C4A, MPO, DNAJC3, RFNG, TNR, PTPN6, ITIH4, PCMT1, CNTFR, F13A1, NTNG1, NOTCH3, CHI3L1, AGRN, SIRPB1, SAA4, SEZ6, PRRT3, MAN2A1, CPQ, GALNT10, CHRDL1, ADAM15, SCN4B, ADAM10, RBP4, HLA-DPB1, MOG, APOA2, LMNA, AMBP, PGM1, PARK7, FCN3, ATF6B, ITIH5, NCAM1, MDH1, TF, EFNB3, CPVL, CNTNAP3, RTN4R, PCDHGC5, NSF, C1RL, LRP11, C1QTNF4, SLC38A10, SRGN, CD302, PRELP, WFDC2, MEGF8, GANAB, KIT, PGK1, VSIG4, CHIT1, MANSC1, AZGP1, CPM, COL14A1, SNED1, CTSO, CTSH, GLRX, MYH11, VIM, NICOL1, DGCR2, PIK3IP1, APCS, CADM2, C2, LCN2, LAMB1, TPP1, MBL2, MFNG, CARTPT, CA11, PI16, ADM, G6PD, LTBP3, NUCB2, LGMN, SLC39A10, NFASC, AGT, CACNA2D1, MAG, ADCYAP1, FAT2, B4GALNT1, SERPING1, PLOD3, CD59, DNER, ANGPTL2, PTPRF, SPON1, UBA52, NOTCH2, F12, NTM, OSTF1, ROBO1, SCRG1, BGN, PPIC, CTBS, MERTK, TGFBR3, IL6ST, SEMA6A, PLXNB2, APOM, CADM3, APLP1, PRDX3, CHGB, PRDX1, PTGDS, TGFBI, EPHA7, MMP2, IGFBP6, SSC5D, GAA, CXCL16, APOE, KLK5, CAPZB, GPC1, COCH, PTPRG, SEZ6L2, LTA4H, GALNT1, DLD, SEMA7A, PRSS23, QDPR, CSTB, COL1A1, CALY, VSTM2B, LAMP5, ARPC4, NUCB1, CRISP3, ACYP2, ESAM, ACTN1, PLA2G15, ECM2, NPDC1, HSPA8, MAN2A2, SERPINF1, CBLN1, GC, ARRDC4, COL12A1, CPXM2, CSPG4, CALCA, PDGFB, SLITRK3, TMEM59L, F13B, ACHE, IGFBP7, SORCS3, FRRS1L, LINGO1, CTSZ, ANXA1, GSN, GLG1, RNF13, BSG, COL3A1, MMP3, PLXNB3, CORO1A, AMY2A, ABI3BP, PLBD2, ENPP2, LTBP1, LAMA4, TLN1, FGB, LOX, F9, TWSG1, MAN2B2, IGLON5, ENDOD1, GALNS, PGLYRP2, EFNB1, SMOC1, CFP, KAZALD1, S100A8, WBP2, FGA, FUCA1, CLU, NRXN3, PPIB, PTPRZ1, KLKB1, ADGRB1, MGAT1, PAPPA2, TXNDC17, CEMIP, CD99L2, RNASE6, CACNA2D2, KIAA1549L, COL6A2, CA1, CAT, STC2, NRP2, CLIC1, TIMP1, YWHAH, PENK, BMP6, SERPINA7, PRG2, IGSF21, GAPDH, LGALS1, ISLR2, CFL1, CLEC3B, HSPE1, GALNT16, LRRN1, ADGRB2, ITIH1, LUM, UBR1, FSTL4, PROZ, FSCN1, ITLN1, F10, FOLR2, PLBD1, SEMA4B, GPX5, CTSF, WSCD1, ACP6, CST4, HGFAC, VCAN, RECK, PCDHGC3, SH3BGRL, CDH15, PPT1, LAP3, KRTAP11-1, MAN1A1, APOD, SLC5A5, SOD3, CBLN4, ORM1, LAMA2, CCDC126, IDS, TFRC, GLA, VPREB1, FLNA, DSC3, GLOD4, TTN, ARHGDIB, TMSB4X, GRN, ECM1, APOA4, MST1, VWF, EMILIN2, RBP3, KLK8, ENPP5, EPHB2, CNTNAP4, DAG1, MEGF10, FAM3C, CDH13, RTN4RL2, PIBF1, CNTN4, FAM20C, CCL19, PRKCSH, NSG1, CAP1, OMG, DSG2, CLIC4, IGF2R, LAMP1, CNDP1, C5, CRP, AOC3, OLFML3, SEMA6B, C9, PCDHAC2, KPRP, PDGFA, F2, APOA1, CHGA, PPIA, MIF, SERPINA3, DCN, EGFR, GOLM1, DDAH1, EFNB2, NOTUM, ALDOC, PRL, AIF1, DPP7, SEZ6L, VWA1, SCG3, CTHRC1, RARRES2, PDIA6, CSF1R, C1R, AXL, EXTL2, SST, TYRO3, PAM, IGFALS, HEG1, LYNX1, FBN1, ATP5F1A, OLFM1, SERPINA6, LTBP2, COL15A1, DPP6, COLEC12, DDR1, PDGFRB, AEBP1, MYL6, SCUBE2, SEMA6D, SERPINA10, HRG, MSLN, PCDH9, SLITRK4, ALOX15, ATRN, IGFBP2, XXYLT1, MASP2, VCL, SIAE, APP, DIPK2B, GALNT18, FBLN1, EFNA1, CD44, GRIA4, B4GALT1, PIANP, L1CAM, TMEM132A, NPY, SOD2, GOLIM4, RTBDN, CHRD, HAPLN4, CSPG5, IGFBP5, CDH18, ALB, B3GNT2, GPLD1, NPVF, CFHR2, LTF, ASAH1, EFNA5, COL4A1, HNRNPCL1, BASP1, C8B, ADAMTS1, NPC2, C6, ABHD14B, SUSD5, C4BPB, ADIPOQ, CDH6, THY1, PLOD1, PLG, HLA-A, PTPRC, CD5L, PCOLCE, IGF1, SCN2B, WARS1, EGFLAM, CFI, FGFR3, COL11A1, PROCR, TPI1, CPAMD8, EFEMP2, WFIKKN2, HEXB, PAPLN, NECTIN1, TPM4, VMO1, GLB1, TPM3, SERPINE2, CUTA, TLL1, SORCS1, DSP, RNH1, DLK2, GALNT2, GOLM2, TGFB2, ITM2B, PCSK9, MINPP1, QSOX2, HPX, ST6GAL2, CALR, TET1, TNC, MGAT5, RUNDC3B, RNASE3, NEO1, HSPA13, CNTN3, S100A11, IDH1, S100A4, GALNT7, RNASE1, HSPG2, CBLN3, GAS6, PCSK2, B3GALNT1, EFNA3, SPOCK1, C8G, HNRNPA2B1, A2M, PCSK1N, COTL1, C1S, PTPRN2, ANGPT2, CPE, APOC1, AKR1A1, FKBP1A, CAPG, PCYOX1, GPR37L1, IGSF1, P4HB, ART3, SPARCL1, CD55, PRCP, NAGA, TGOLN2, ST8SIA3, ALCAM, SLC3A2, ICAM5, MANEAL, NPTXR, HPR, CNTN1, PSAP, DSC2, EPHA10, GALNT6, HLA-DRA, EPHB6, CD163, MARCKS, GAP43, PEBP4, RGMA, TTR, SOD1, CFHR3, LRRC4B, TAGLN2, CD14, CFB, HSP90B1, COMP, EFEMP1, SERPINA1, APOH, ALDOA, CD248, LGALS7, COL6A1, PODXL2, CD99, GSTP1, VASN, TREML1, LAMC3, A4GALT, CP, ST8SIA5, PFN2, OGN, CTSD, CDH2, OMD, ITIH2, SERPINA5, RGMB, EDN3, ATP6AP1, YWHAZ, TMEM132D, JCHAIN, PFN1, NELL2, SERPINI1, FMOD, NCAN, EPHA4, OXT, ITGB2, NID1, TAGLN, TALDO1, PRDX6, PCDH10, LBP, ACVR1B, CKB, GASK1A, PAEP, FBLN2, CA4, PRG4, NPTX1, SERPIND1, SEMA3G, LAMP2, ITIH3, LMAN1, SPARC, BOD1L1, C4BPA, CAMP, DKK3, DCC, C1QTNF5, CETP, GPR37, ATP1B1, IDH2, SPP1, PLEKHB1, PKM, HTRA1, COL18A1, PITHD1, OPCML, TCN2, CNTN6, ADGRL3, ARMH4, CTSB, MXRA8, C8A, UBE2V1, FSTL1, FGG, CHST15, CD109, HSPA5, AHSG, ANPEP, TAFA2, HBB, RNASE4, HMGB2, MEGF9, ISLR, DBI, SDF4, AKR1B1, APOC2, ADAMTS2, CTSL, PGD, GPI, HYOU1, GGH, TKT, PGRMC1, TICAM2, SORL1, EEF1A1, VNN1, CCN2, HABP2, THBS2, FUCA2, GNAO1, CLSTN3, ENO2, SCG2, FGL2, CST6, PCDH1, H1-5, EIF5A, MSN, PSAT1, IGFBP3, APOB, CNTN2, ARSA, CDH4, RIDA, LIPA, FSTL3, PLA2G7, PGA4, S100A9, LPA, ABCA2, ECRG4, BACE1, CTSA, SERPINB10, MFAP2, FNDC1, SPP2, HSPB1, GOT1, CHAD, DDB1, LSP1, SPINT2, ATP1A2, ATP6AP2, GDF11, PCDH8, DPT, IGFBP4, SPRING1, SHBG, RNASET2
Column: 13024_2023_596_MOESM2_ESM.xlsx-1-Raw_Data-Gene_human
Caption: Compared to the vehicle group, the single dose of **1**  Additional file 2: Supplementary Data 1. CSF proteomics of NHP treated with the BACE inhibitor MBI-4

Genes (547): PCSK9, RNASE1, BMP6, PROS1, SERPINA6, CUTA, GAP43, C1QA, CTSF, PDGFA, CHIT1, PRDX1, CBLN3, VASN, NPC2, CPE, IGFBP7, MANSC1, CLEC11A, COL15A1, MGAT5, PEBP1, DPP6, FRZB, GALNT1, CSTB, VSIG4, PCSK1N, IGF1, AGT, LGALS1, GAA, PDIA3, ST6GAL2, MANBA, FSTL4, LYZ, PGLYRP2, FBN1, TTR, SDF4, C16orf89, POSTN, SERPINA7, PAPLN, PRKCSH, PEBP4, PROZ, FGFR1, CSF1R, MOG, SGCE, AGRN, APOM, WFIKKN2, MERTK, HSPA5, XXYLT1, CCL19, GSTP1, GNS, PRDX6, FGFR3, PPIC, HSPA13, MSN, APOA4, CAP1, SFRP4, CD99L2, ADGRB2, MAN1A1, ITGBL1, CHL1, C8A, ENPP5, CPVL, LOXL1, ACHE, PENK, FAT2, RNASE6, B4GALNT1, PLXDC1, NRXN2, SORL1, L1CAM, B3GALNT1, APOE, PCDH10, S100A9, PRRT3, CST3, PLBD2, GPC1, FLNA, CPN2, NRXN3, LRRN1, FGFR2, SEMA4B, TIMP1, SERPINI1, SHBG, PLD3, F2, ADAM9, GGH, ADAM22, ISLR, CACNA2D1, EPHA4, CXCL16, NOTUM, ADGRL1, RNH1, ART3, PSAP, MASP1, FBLN2, ITM2B, P4HB, CTSA, PRDX2, CFI, VSTM2A, EGFR, CHGB, SERPINE2, MFAP4, QPCT, YWHAZ, CFL1, ALDOA, FSTL5, NPTX2, CLEC3B, LGALS3BP, AMBP, HP, LDHA, OGN, APOA2, IGFBP3, NRCAM, SERPING1, C1QC, NRP2, VCAM1, PTPRD, CNTN4, NUCB1, OXT, SEMA7A, AXL, CRISP3, LTBP1, ICAM1, PRNP, RGMA, LRP1, CHRDL1, ENDOD1, SERPINF2, ATP6AP1, ITIH2, HSPA8, MINPP1, CDH15, SEZ6L, SPON1, ITIH3, ECM1, COTL1, COLEC12, GOLIM4, ADA2, RGMB, PLXNB2, GRN, SERPINA4, OMD, JCHAIN, DSC3, CANT1, A2M, WBP2, IDS, ATP1B1, SERPIND1, DNER, APOC2, RNASE3, ADAMTS3, NAXE, KLK6, SEZ6, EFNB2, F13A1, PLTP, VIM, CDH8, NCAM1, ABCA2, CLSTN3, PLG, SERPINC1, CTSC, PCDH1, GPR37L1, NRN1, EFNA5, OPCML, CALB1, NTRK2, HABP2, YWHAB, IGFBP4, LAMB1, APCS, CACNA2D2, PTPRZ1, SERPINA1, PRELP, SPARC, PFN1, AEBP1, LBP, CADM3, CAT, AHSG, CFP, KNG1, FSTL1, GFRA2, SIAE, C3, TGFBI, AZGP1, LOX, TKT, CHGA, SCN2B, SAA4, RNASET2, TAGLN, ENPP6, OAF, CSF1, GSN, RNASE4, NID2, ALDOC, DBI, SCG3, A1BG, RECK, ROBO1, YWHAG, F9, DCC, COL11A1, HGFAC, NECTIN1, CTSL, CDH13, TFRC, BSG, PI16, ADAM10, EFEMP1, LAMB2, ALB, CD109, CDH11, HYOU1, CHI3L1, PROC, MEGF10, HBB, SERPINA5, CTSB, CPAMD8, COL3A1, CADM2, PPT1, CETP, C6, CTSD, LCP1, FCN3, TCN2, BTD, SLITRK4, COMP, SPARCL1, RARRES2, ICOSLG, CHRD, LRG1, CLU, FSCN1, S100A8, SLC39A10, B2M, EPX, NEO1, TNC, HSPG2, PIK3IP1, PCDH9, VMO1, ADGRL3, IGFALS, C4B, ESAM, IGFBP2, NAGLU, CBLN4, EDN3, CTBS, FGB, C1R, PRCP, S100A6, SORCS3, BGN, CGREF1, CNTN1, VSTM2B, ATRN, BPNT2, RFNG, TPI1, C8B, SPOCK2, CNTNAP4, SPP1, ADAMTS2, CP, PCDH7, SPINT2, C4BPA, CPQ, CNDP1, PCOLCE, MAN2A2, CRTAC1, AMY2A, B4GALT1, PLA2G15, GC, GALNT2, PLXDC2, NPTX1, ANXA2, NELL2, CNTN2, SEZ6L2, LUM, MMP2, COCH, KIT, ITIH1, NID1, B3GNT2, PDYN, SORT1, GAS6, FETUB, NCAN, ITLN1, CNTFR, AOC3, TMEM132A, PCSK1, KLKB1, CBLN1, DKK3, CDH6, ADAM15, RTN4R, PCSK2, LGMN, CTSS, EFEMP2, APLP2, PTPRN, CELF6, NCAM2, MAN1C1, TNFRSF21, IGSF8, TREM2, QSOX1, LYVE1, ATP6AP2, HPX, SOD3, GPR37, ALCAM, AFM, POMC, CD14, PAM, NPEPPS, EXTL2, MFRP, LYNX1, CD59, APOB, CA11, PDGFB, TNXB, CSPG4, VTN, CARTPT, APOC3, FGG, LGALS3, ENO2, POMGNT1, CD44, OLFML3, DLD, AP2B1, QSOX2, BCAN, IGSF1, MRC1, COL6A2, LTBP4, ASAH1, SERPINA3, GDI1, F10, ENO1, FABP5, CAPG, DAG1, MEGF8, PROCR, MDH1, PPIB, C9, GALNT18, PCDHAC1, COL12A1, TMEM59L, GPX5, VCAN, HTRA1, SERPINB1, PLXNB1, SEMA6D, PTPRN2, EGFLAM, NEGR1, PVALB, FRRS1L, LY6H, NPDC1, OMG, LAMP2, COL6A3, FMOD, PCDH8, ITIH4, HSP90B1, LRRC4B, CD248, GM2A, SLITRK1, CADM1, APLP1, FBLN1, CST6, SORCS1, THY1, ADAMTS4, CALR, CORO1A, SCRG1, PRG4, DCN, GOT1, FAM3C, SCUBE2, IL6ST, PTPRF, PTPRG, CD5L, CLC, SIRPA, MAN2A1, PDGFRB, SCG2, CPM, CTHRC1, CTSH, PCDH17, CSPG5, SOD1, FABP7, FGA, CLIC1, LTBP2, DDR1, SPOCK1, HRG, CNTN6, TNR, CLIC4, CFB, CRP, CADM4, NTNG1, PODXL2, FBLN5, C8G, ENPP2, PNOC, MAG, APOC1, FAM20C, HEXB, IGFBP5, CST1, ANXA1, F12, SLC3A2, MARCKS, LSAMP, FUCA2, C7, CTSZ, PARK7, NICOL1, PGM1, SOD2, COL1A1, CREG1, TGFBR3, GAPDH, VGF, PRL, MYOC
Column: 13024_2023_596_MOESM2_ESM.xlsx-2-Analysis-Unnamed_6
Caption: Compared to the vehicle group, the single dose of **1**  Additional file 2: Supplementary Data 1. CSF proteomics of NHP treated with the BACE inhibitor MBI-4

Genes (631): CNTN6, NCAM1, GFRA2, DPP6, KLKB1, CNTFR, CALR, PDIA3, ENPP6, ROBO1, PGLYRP2, SERPIND1, SGCE, SCG3, EPHA4, MSN, SPON1, CFL1, CTSC, PRELP, PPIC, VIM, PODXL2, FGFR3, NECTIN1, ALCAM, FBN1, C1RL, DAG1, AGT, PAPLN, CETP, TTN, MEGF9, RGMB, ITGBL1, C1QTNF4, CARTPT, POSTN, SEMA6D, S100A9, RNASET2, PRNP, APOA2, SERPINI1, ASAH1, FSTL1, MMRN2, GAS6, MMP2, SEMA7A, CAT, PRRT3, PLA2G15, LTBP4, PLXNB2, RBP4, AEBP1, COL6A2, APOM, FAM20C, SMOC1, PENK, SFRP4, SCUBE2, MAN1C1, NUCB1, TNFRSF21, CTSZ, FGFR1, PCSK2, ST6GAL2, PTPRD, CLU, C9, PLD3, CCL19, HGFAC, IGFBP7, ABCA2, C8A, GALNT2, ADGRB2, CANT1, JCHAIN, PCSK9, CHGA, NPC2, COL18A1, SERPINA1, IL6ST, IGFBP6, NRXN1, TAGLN, CHRD, HRG, FGB, IGSF8, VCAM1, ICAM1, PLXDC1, CADM4, PLXNB1, HTRA1, SERPINA7, HPX, SAA4, PTPRS, ADAMTS4, IGFBP5, DLD, MERTK, BASP1, WFIKKN2, GOT1, GAP43, LYZ, BGN, LRRC4B, PRKCSH, CALB1, PCDH8, MGAT5, PARK7, RNH1, HABP2, GDF11, GAPDH, TNXB, MDH1, GNS, IGLL5, CSTB, ECRG4, DPP7, CSF1, FABP5, ADAM9, OAF, DSC3, NICOL1, CNTNAP4, PI16, VTN, CGREF1, LBP, EFEMP1, ABI3BP, LUM, CPM, LCAT, CD163, CHIT1, CRISP3, NAGLU, PPIA, ENPP2, C1S, YWHAZ, HSPA13, HAPLN4, SPP1, MAN2A2, ATP6AP1, VCAN, AMBP, SPOCK1, FAT2, RNASE4, PCOLCE, PPT1, EGFR, FGG, LYNX1, GPC1, PCDH7, B3GALNT1, CLIC1, CPAMD8, SLITRK1, HS6ST3, CTHRC1, MRC1, LTBP2, PCSK1, C3, CTSH, METRNL, COL6A1, CFB, CDH6, TPP1, AHSG, CTBS, RGMA, CPVL, MYH9, PROCR, APLP2, CD5L, CFP, DNER, LAMP2, SPINT2, VASN, APOH, SLC39A10, MEGF10, SCRG1, PPIB, FBLN2, ITIH5, FSTL5, KIT, APOC2, LOXL1, GGH, QPCT, PTGDS, PCMT1, GPR37L1, SORT1, DCN, SERPINF2, CD14, PRDX1, F10, EEF1A1, FABP7, IGFBP3, ICOSLG, CDH2, LRRN1, FSTL4, SUSD5, PRCP, ADCYAP1, CLIC4, CORO1A, BTD, TMEM132A, OMG, APCS, FSTL3, TFRC, CADM2, CP, IGFALS, MFAP4, LGALS3, CD44, COL11A1, FRRS1L, GDI1, NTRK2, VPREB1, HPR, BPNT2, LGALS1, LGALS3BP, AGRN, SIRPA, PLTP, ENDOD1, APOC3, SOD2, MASP1, P4HB, AMY2A, C7, TCN2, FGA, CD109, GC, NPTX1, CAP1, ADAMTS3, CD248, TMSB4X, TPI1, APOD, ENPP5, ART3, RARRES2, RNASE3, SERPINC1, C1QA, PRDX6, NRN1, PCDH10, PDGFA, CLEC3B, PROC, TF, APP, KLK6, SNED1, CTSL, ACHE, IDS, NRXN2, CA11, NCAM2, CFI, ESAM, CLEC11A, SERPINA5, TGOLN2, NELL2, EFNB2, CST4, NPDC1, S100A6, CNTN4, CD99, ADAM15, LSAMP, FLNA, LCP1, TMEM59L, C4B, ORM1, SIAE, CST3, MAN1A1, C1QB, LRG1, EFEMP2, POMGNT1, ATP6AP2, F2, APOB, CNTN1, PRG4, HEXA, NRP2, C1QC, ITM2B, PDGFB, MANSC1, SEZ6L2, APOE, B2M, SDF4, VGF, RTN4RL2, DBI, GAA, IGF1, HEXB, GSN, C2, TTR, FGFR2, CAPG, SPOCK2, SOD3, ALDOA, ADAMTS2, OXT, IGFBP2, WBP2, EPX, GRN, MYOC, MAN2B1, NID2, EPDR1, COMP, VSTM2B, NPEPPS, DKK3, GALNT18, C6, ECM2, YWHAB, S100A8, MBL2, ENO2, F9, IL1R2, FETUB, CDH15, PRL, PCDHAC2, ICAM5, SEMA4B, CREG1, OMD, GPX5, EFNA5, SERPINA3, EGFLAM, SLC3A2, CD59, CACNA2D2, CD99L2, FRZB, CADM1, MOG, MANBA, HBB, SCG2, NAXE, TGFBI, CSF1R, HSP90B1, CDH4, TNR, PCSK1N, B3GNT2, QSOX1, APOA4, SOD1, QSOX2, F13A1, RNASE1, SEZ6L, NOTUM, FBLN1, DCC, GOLM1, LDHA, CNDP1, TREM2, PROZ, LFNG, A1BG, PCDH17, ATP1B1, LTBP1, PCDH1, NTM, MAN2A1, PRDX2, CHL1, LAMA2, EFNA1, SORCS3, MAG, SERPINF1, MEGF8, RTN4R, C1QTNF5, B4GALNT1, SERPING1, CST6, CTSS, AOC3, ITIH3, ALDOC, KNG1, APOC1, FBLN5, NPTXR, LY6H, COL3A1, CNTN2, VSTM2A, HYOU1, ITIH1, BMP6, A2M, ANXA1, CPE, CRTAC1, COCH, LAMA4, GPLD1, PTPRF, LAMB1, NTNG1, ADAM22, SORCS1, PSAP, NEGR1, NEO1, ANG, NID1, TIMP2, RFNG, TALDO1, NPTX2, TGFBR3, HSPA5, MARCKS, PDGFRB, LRP1, CBLN4, OPCML, PLBD2, ISLR, APLP1, CHI3L1, CD55, CUTA, C1R, C5, FAM3C, PTPRG, ECM1, B4GALT1, SERPINB1, SHBG, PGM1, COL12A1, GM2A, LGMN, PLOD1, RNASE6, GPR37, LAMB2, PLXDC2, MASP2, MCAM, PCDH9, FCN3, OGN, ATRN, CPQ, CTSF, CBLN1, C4BPA, SPARCL1, ADGRL1, SCN2B, PEBP1, CLC, COL1A1, MINPP1, C4A, PLEKHB1, LMAN2, BCAN, L1CAM, GALNT1, IGSF1, SLITRK4, CDH8, TNC, SERPINE2, SPARC, ANXA2, EXTL2, TIMP1, SORL1, CLSTN3, PAM, VSIG4, C8B, CXCL16, CTSD, UBA52, SERPINA4, ADAM10, ARMH4, CTSB, NCAN, C8G, ITLN1, ADA2, THBS2, CADM3, PFN1, PNOC, LAMC1, PTPRN, COL15A1, F12, EDN3, CFD, AXL, PLG, CBLN3, CHGB, PVALB, ENO1, OLFML3, PTPRN2, ITIH4, BSG, TKT, LDHB, DDR1, PTPRZ1, LOX, GOLIM4, NRCAM, PAEP, CHRDL1, NRXN3, THY1, LYVE1, RECK, CFH, VMO1, AFM, ADGRL3, CPN2, PIK3IP1, PGAM1, CDH11, AZGP1, COLEC12, HSPA8, CTSA, FUCA2, C16orf89, FMOD, ALB, GSTP1, CDH13, ITIH2, CSPG4, SEZ6, FSCN1, XXYLT1, HSPG2, PROS1, PEBP4, SERPINA6, POMC, IGFBP4, TXN, PDYN, COL6A3, CSPG5, CRP, CACNA2D1, APOA1, COTL1
Column: 13024_2023_596_MOESM2_ESM.xlsx-2-Analysis-Unnamed_8
Caption: Compared to the vehicle group, the single dose of **1**  Additional file 2: Supplementary Data 1. CSF proteomics of NHP treated with the BACE inhibitor MBI-4

Paper: PMC9942414 (part 2 of 2)
